Paper: PMC10899251
Source: Rummagene, which extracts columns of genes from supplementary tables. Genes are given as human symbols even where the study used another organism, and not in the table's order.

Column: 41398_2024_2827_MOESM1_ESM.docx-3-Abbreviated_gene_name
Genes (22): ASB13, CADPS2, CCNI, DOK6, DPYSL3, EDNRB, EFNB3, GLCCI1, GPR158, IFFO1, IGFBP2, KCNN3, KLF9, LAPTM4B, LRRC3B, NKAIN4, PPM1M, RAB27B, SCN1B, SHD, SLC16A2, ZMAT4
